Paper: PMC6825848
Source: Rummagene, which extracts columns of genes from supplementary tables. Genes are given as human symbols even where the study used another organism, and not in the table's order.

Column: MGG3-7-e968-s001.docx-0-AARS
Caption: to neurodevelopmental disorders, including epilepsy, developmental delay, and intellectual disability. Totally, 512 genes (Table **S1**)  Click here for additional data file
Genes (62): ADK ALDH7A1 AMT ARSA ATM ATRX BDNF CASR CEP104 CHRNA2 CLP1 COQ8A CSPP1 DCX DNM1L ECM1 EIF2B5 EXOSC8 FMR1 FXN GABRG2 GJC2 GRIN1 GYS1 HRAS IFNG JMJD1C KCNH1 KCTD7 KNL1 LIAS MCCC2 MKS1 MPC1 NDN NDUFAF5 NECAP1 NOTCH3 NUBPL PCDH19 PEX1 PHGDH PIGY POLG PRKCG PTPN4 RERE SATB2 SDHA SHROOM4 SLC17A5 SLC26A3 SMARCA1 SPTAN1 STRADA SZT2 TCTN3 TMEM237 TSEN2 TUBB2B VPS53 ZDHHC15

Column: MGG3-7-e968-s001.docx-0-ABCB7
Caption: to neurodevelopmental disorders, including epilepsy, developmental delay, and intellectual disability. Totally, 512 genes (Table **S1**)  Click here for additional data file
Genes (63): ADRA2B ALG1 ANKLE2 ARSL ATN1 ATXN1 BEAN1 CACNA1A CC2D2A CEP135 CHRNA4 CNNM2 COQ8A CSTB DENND5A DOCK6 EEF1A2 EIF4G1 FADD FOLR1 GABBR2 GAL GLB1 GRIN2A HAX1 HSD17B10 IKBKG JPH3 KCNJ10 KDM5C KRAS LMBRD1 MCPH1 MLC1 MRE11 NDUFA1 NDUFB3 NEU1 NPHP1 OFD1 PCLO PEX2 PIGA PLA2G6 POMGNT1 PRNP PUS1 RHOBTB2 SCARB2 SEPSECS SLC19A3 SLC26A4 SMC1A SPTBN2 ST3GAL5 STS TBC1D24 TDP1 TMEM67 TSEN34 TUBGCP6 VRK1 ZEB2

Column: MGG3-7-e968-s001.docx-0-ABCC8
Caption: to neurodevelopmental disorders, including epilepsy, developmental delay, and intellectual disability. Totally, 512 genes (Table **S1**)  Click here for additional data file
Genes (63): ADSL ALG11 AMER1 AP3B2 ARV1 ATP13A2 ATXN10 BEAN1 CACNA1D CDK5 CEP152 CHRNB2 CNTN2 COX14 CTSA DEPDC5 DOCK7 EFHC1 ELP4 FOXG1 GABRA1 GAMT GLDC GRIN2B HCN1 HSD17B4 INPP5E KATNB1 KATNIP KCNJ11 KRIT1 LMNB2 MDH2 MMAA MRE11 NDUFA11 NDUFS1 NF1 NPRL2 OPHN1 PDE6D PEX26 PIGL PLCB1 PPOX PROC QDPR ROGDI SCN1A SERPINI1 SIK1 SLC1A2 SLC2A1 SMC3 SPTLC2 STX1B TBCE TGIF1 TOE1 TSEN54 TWNK WDR45 ZFX

Column: MGG3-7-e968-s001.docx-0-ABCD4
Caption: to neurodevelopmental disorders, including epilepsy, developmental delay, and intellectual disability. Totally, 512 genes (Table **S1**)  Click here for additional data file
Genes (63): AFG3L2 ALG13 APTX ARX ATP1A2 ATXN2 BOLA3 CACNA1H CDK5RAP2 CEP290 CLCN2 CNTNAP2 COX6B1 CTSD DHFR DPYD EHMT1 EMX2 FASTKD2 FOXP1 GABRA6 GATM GLRA1 GRIN2D HCN2 HTT INS KCNA1 KCNMA1 KIAA0586 L2HGDH LMX1B MECP2 MMAB MTHFR NDUFAF2 NDUFS2 NF2 NPRL2 PAFAH1B1 PDGFB PGAP2 PIGN PLEKHG4 PPP2R2B PRODH RAB39B RPGRIP1L SCN1B SETBP1 SIL1 SLC1A3 SLC35A2 SNAP29 SRPX2 STXBP1 TBP TGM6 TPP1 TTBK2 TYROBP WDR62 ZIC2

Column: MGG3-7-e968-s001.docx-0-ACADSB
Caption: to neurodevelopmental disorders, including epilepsy, developmental delay, and intellectual disability. Totally, 512 genes (Table **S1**)  Click here for additional data file
Genes (63): ALG3 ARG1 ASAH1 ATP1A3 ATXN3 BRAT1 CACNB4 CDK6 CEP41 CLN3 COA5 CPA6 CTSF DIP2B DRD3 EIF2B1 EPB41L1 FGF12 FOXP2 GABRB1 GATM GBA1 GLUL GRIN3B HFE HUWE1 IQSEC2 KCNA2 KCNQ1 KIF11 LAMB1 MAN1B1 MED17 MMACHC MTOR NDUFAF1 NDUFS4 NHLRC1 NPRL3 PAH PDGFRB PGAP3 PIGO PLP1 PLPBP PPT1 RAD21 RPIA SCN2A SETX SIX3 SLC20A2 SLC46A1 SNIP1 ST3GAL3 SUOX TCF4 TMEM138 TREM2 TTC21B UBA5 WWOX ZBTB18

Column: MGG3-7-e968-s001.docx-0-ACTB
Caption: to neurodevelopmental disorders, including epilepsy, developmental delay, and intellectual disability. Totally, 512 genes (Table **S1**)  Click here for additional data file
Genes (63): AHI1 AMACR ARHGAP31 ASPM ATP2A2 ATXN7 CACNG2 CDKL5 CERS1 CLN5 COASY CPS1 CYB5R3 DMPK DRD5 EIF2B2 EPM2A FGF14 FOXRED1 GABRB2 GCK GNAO1 GRN HNF1B IDH2 ISG15 KCNB1 KCNQ2 KIF1A LAMC3 MANBA MEF2C MMADHC MPC1 MTR NDUFAF2 NDUFS6 NHS NRCAM PAK3 PDHA1 PGK1 PIGT PLPBP PRDM8 PRRT2 RANBP2 RTTN SCN3A SGCE SLC12A5 SLC25A12 SLC6A1 SNRPN ST3GAL5 SYN1 TCN2 TMEM165 TREX1 TTC38 UBE3A XK ZNF335

Column: MGG3-7-e968-s001.docx-0-ACY1
Caption: to neurodevelopmental disorders, including epilepsy, developmental delay, and intellectual disability. Totally, 512 genes (Table **S1**)  Click here for additional data file
Genes (63): AKT1 AMER1 ARHGEF9 ATCAY ATP2B3 ATXN8 BTD CAD CENPE CHD2 CLN6 COG7 CPT2 D2HGDH DNAJC5 DTNBP1 EIF2B3 EVC FKTN FRRS1L GABRB3 GCSH GOSR2 GSS HNRNPU IDS ITPA KCNC1 KCNQ3 KIFBP LBR MAPK10 MFSD2A MOCS1 MTRR NDUFAF3 NDUFV1 NIPBL NRXN1 PANK2 PDXP PHC1 PIGV PNKP PRICKLE1 PTCHD1 RARS2 RYR3 SCN8A SHANK3 SLC13A5 SLC25A15 SLC9A6 SOBP STIL SYNGAP1 TCTN1 TMEM216 TSC1 TTPA UROD XPR1 ZNF41

Column: MGG3-7-e968-s001.docx-0-ADGRV1
Caption: to neurodevelopmental disorders, including epilepsy, developmental delay, and intellectual disability. Totally, 512 genes (Table **S1**)  Click here for additional data file
Genes (60): AFG2A ALDH5A1 AMPD2 ARL13B ATIC ATP6AP2 B9D1 CHMP1A CLN8 CPAP CRH DBH DNM1 EBP EIF2B4 EXOSC3 FLNA FTL GABRD GFAP GPHN GUF1 HP IER3IP1 ITPR1 KCNC3 KCNT1 KIF7 KNL1 LGI1 MBD5 MFSD8 MOCS2 NDE1 NDUFAF4 NDUFV2 NOP56 NTNG1 PDYN PHF6 PIGW PNPO PRICKLE2 PTF1A RELN SASS6 SCN9A SHH SLC16A1 SLC25A22 SLC9A9 STK11 SYP TCTN2 TMEM231 TSC2 TUBA1A VPS13B ZBTB18 ZNF423

Column: MGG3-7-e968-s001.docx-1-Gene_name
Caption: to neurodevelopmental disorders, including epilepsy, developmental delay, and intellectual disability. Totally, 512 genes (Table **S1**)  Click here for additional data file
Genes (10): GRIN1 IQSEC2 KCNQ2 KIF1A MECP2 MEF2C PPT1 SDHA TCF4 WDR45
